Paper: PMC11263583
Gene lists read by software from the paper's tables and supplementary files (Rummagene). Names were converted to human gene symbols, whatever the organism studied; row order is not kept.

Column: 41467_2024_49423_MOESM3_ESM.xlsx-SupplementaryData2-Unnamed_1
Genes (20): ADRB1 ANGPTL3 APOA1 BDKRB2 CCR5 CDKN2A CTNNB1 EPOR GHR HSD17B13 IFNL4 LRP5 MC1R MTHFR NPSR1 PCSK9 PDE10A SIRT1 SOST TERT
